Paper: PMC4487811 (part 4 of 4)
Source: Rummagene, which extracts columns of genes from supplementary tables. Genes are given as human symbols even where the study used another organism, and not in the table's order.

Column: mmc3.xlsx-siRE_enriched_geneLists-Unnamed_19
Genes (618): ABCB1, ABCC2, ABHD11, ABRACL, ACAD8, ACSL5, ACVR2A, ADARB1, ADK, ADPGK, ADRB2, AHRR, AKAP13, AKNA, ALKBH3, ALKBH8, ALOX5, ALPK1, AMD1, AMZ2, ANAPC16, ANAPC5, ANGPT1, ANKH, ANKRD12, ANKRD13A, ANKRD22, ANKRD44, ANO10, ANO6, ANXA11, AOAH, AP1M1, APOBR, ARHGAP10, ARHGAP15, ARHGAP24, ARHGEF2, ARHGEF3, ARHGEF4, ARL8B, ARPC1B, ARRB1, ARSB, ASCC1, ASH2L, ASPRV1, ASXL1, ATG10, ATP10D, ATP1B1, ATP5MK, ATP5PD, ATP6V1C1, ATP8B4, ATPSCKMT, ATXN10, AURKAIP1, B4GALT3, BAD, BANF1, BAZ2B, BCCIP, BCL11A, BEST1, BHLHE40, BIN2, BMPR1A, BPTF, BTBD19, BTD, BTRC, BUB3, CA8, CACNA2D4, CACNB4, CACUL1, CALHM6, CAPZB, CAVIN2, CBLL1, CBR4, CCDC12, CCDC121, CCDC6, CCDC69, CCDC71L, CCND2, CCNI, CCT5, CD33, CD38, CD44, CD47, CD53, CD55, CD82, CD93, CDC42, CDC7, CDK1, CDK5RAP2, CDKL1, CELF2, CENPP, CENPW, CEP135, CEP68, CERS6, CGGBP1, CHCHD2, CHST11, CIB3, CISD3, CLEC11A, CLEC4D, CLK4, CLOCK, CMSS1, CNPY3, COA1, COG8, COL23A1, COMMD1, COMT, COPS4, COQ2, COQ8A, COX20, CPNE3, CRACD, CRADD, CRBN, CREM, CRYGS, CTR9, CTSC, CUX2, CYB5B, CYB5R1, CYRIA, CYTH4, DACH1, DAPK1, DBNL, DCUN1D4, DDX21, DENND1A, DENND3, DENND4A, DHCR24, DHRS9, DIAPH2, DNAJA2, DNAJB11, DNAJB12, DNAJC10, DNAJC5B, DOCK10, DOCK2, DOK2, DOT1L, DPP9, DPYSL2, DTNBP1, DTWD1, DUSP10, DUSP3, DYNC1I2, EDEM1, EED, EGLN2, EHD1, EIF1AD, EIF2B5, ELMO1, EMB, ENTPD1, EPCAM, EPS15L1, ERCC3, ERG, EZH1, FAAH, FAM107B, FAM222B, FAM227B, FAM53B, FBXO38, FBXO4, FBXW7, FCGR2A, FDFT1, FES, FGGY, FGR, FILIP1L, FKBP15, FNDC3B, FOXRED2, FRMD4A, FYB1, G6PD, GABPB1, GALNT7, GALNTL6, GCA, GCSAM, GIN1, GLIPR1, GLIPR2, GNB4, GOT2, GPA33, GPN1, GPN2, GPR107, GPR137B, GPR141, GPR160, GPR65, GPX7, GRK2, GSK3B, GSN, GSTCD, GSTO1, H4C5, HACD1, HAT1, HDAC4, HECA, HIGD2A, HIPK1, HIVEP3, HMG20A, HNRNPUL2, HS3ST1, HSH2D, IARS2, IDE, IDI1, IER5, IFI16, IFNAR1, IGF2BP2, IGF2BP3, IGF2R, IGFLR1, IKBKG, IL16, IL1RAP, INCENP, ING4, INKA2, INO80C, INTS12, INTS4, IQSEC3, ITGA5, ITGA6, ITPR2, JARID2, JMJD1C, JUNB, KAT6B, KCMF1, KCNIP1, KCNJ15, KIAA0586, KIF26B, KIT, KLHL33, KLHL6, KLRG1, LARP4B, LARS1, LCP2, LDLRAD3, LGALSL, LLPH, LPIN1, LPIN2, LPP, LPXN, LRRC28, LRRC46, LRRC8D, LSG1, LSM5, LTN1, LY9, MADD, MANBA, MAP2K1, MAP3K3, MAP3K5, MAP3K8, MAP4K4, MAP7D3, MARK3, MBNL3, MBTD1, MCM8, ME1, MED12L, MED18, MED4, MED8, MFSD1, MGAT5, MICAL2, MLLT6, MMD, MPZL1, MRPL1, MRPL10, MSI2, MSRA, MTMR9, MTSS1, MYB, MYC, MYO18A, MYO5A, N4BP1, NAIP, NCEH1, NCF1, NCOA2, NDRG3, NEDD4, NEK6, NFE2, NIP7, NLRC5, NOG, NOL8, NOSIP, NPC1, NR1H3, NR3C2, NSUN7, NTAQ1, NUB1, NUDCD1, NUDT14, NUDT17, NUDT5, NUP160, NVL, OGA, ORAI2, OTULINL, P2RY14, P2RY2, PACRGL, PACSIN2, PAFAH2, PAQR8, PARD3, PARL, PCBP1, PCM1, PCNX1, PDCD11, PDE12, PDE4B, PDGFC, PDS5A, PFKFB2, PHACTR1, PHLPP1, PIAS1, PICALM, PIGT, PIK3AP1, PIM1, PISD, PITPNC1, PLAC8, PLAU, PLCG2, PLCH1, PLD1, PLEKHA2, PLLP, PLPP1, PMAIP1, PPIB, PPP1R37, PPRC1, PRDM1, PRDM10, PRDX5, PRKAR1B, PRKCA, PRKCI, PRKCQ, PRP4K, PRR11, PRSS12, PRSS57, PSMA1, PTK2, PTK2B, PTPN1, PTPN18, PTPRG, RAB11A, RAB11FIP1, RAB18, RAB20, RAB21, RAB27A, RAB27B, RAP2B, RASA3, RASAL2, RASL11B, RBM33, RBMS1, RBPJ, RBSN, RCAN1, RFC4, RFFL, RFT1, RGS10, RGS9, RHOQ, RIN3, RIOK3, RMND1, RNASE2, RNASE3, RNASEH2B, RNF125, RNF144A, RNF19B, RNF44, RPL27, RPL37, RPL41, RPLP1, RPS20, RPS25, RPS3A, RPS6KA5, RPS6KC1, RPS7, RREB1, RRP15, RSL24D1, RUVBL1, S100A11, S100Z, SCAF11, SCFD2, SCOC, SDCCAG8, SEC14L1, SEC22B, SEMA4D, SENP6, SERPINB8, SF3B6, SFMBT2, SFT2D1, SGK1, SGMS1, SH3BGRL3, SH3KBP1, SH3PXD2B, SHLD2, SHPRH, SHQ1, SIGLEC12, SIRPG, SIRT1, SKA2, SLAIN1, SLC12A7, SLC16A2, SLC1A5, SLC25A10, SLC27A5, SLC30A1, SLC30A6, SLC33A1, SLC35D4, SLC38A1, SLC44A2, SLCO3A1, SMARCD2, SMG7, SMG8, SMURF2, SMYD3, SNX27, SORL1, SPNS3, SPRED2, SPTLC2, SRD5A3, SRPK2, SSR1, ST3GAL3, ST3GAL4, ST3GAL6, STAP1, STAT1, STIM2, STK40, STT3B, STX3, SUCLG2, SUFU, SULT1B1, SUPT4H1, TAB2, TACC3, TAGAP, TBC1D1, TBC1D10A, TBC1D2B, TBC1D7, TBCCD1, TCF7L2, TCTA, TET1, TFIP11, TGFBR2, TGOLN2, THAP9, TIAL1, TIMM9, TIPE2, TLE1, TMC6, TMC8, TMCO1, TMEM131L, TMEM135, TMEM154, TMEM163, TMEM208, TMEM39A, TNFAIP3, TNFAIP8L2-SCNM1, TNFSF13B, TOLLIP, TPD52L2, TPK1, TPM3, TRAPPC4, TRAPPC9, TRIM8, TRIP13, TRMT112, TRPS1, TSPAN14, TSPAN5, TTC9, TTC9C, TTI1, TTLL4, TUT4, TXK, TYW1, UBAP1, UBXN7, UROS, USF1, USP10, USP3, USP46, UTP18, UTP3, VAPA, VCPIP1, VHL, VOPP1, VPS35, VPS8, VTA1, VTI1A, WAPL, WBP1, WBP2, WDFY4, WDR53, WHAMM, WIPF1, WNT5B, WWOX, XXYLT1, YJU2, ZBTB45, ZC3H10, ZC3HAV1, ZCCHC8, ZDHHC3, ZDHHC6, ZEB2, ZFAT, ZNF184, ZNF217, ZNF224, ZNF225, ZNF276, ZNF397, ZNF516, ZNF621, ZNF718, ZNRF3, ZRANB3, ZSCAN2
